Paper: PMC9013128 (part 4 of 4)
Source: Rummagene, which extracts columns of genes from supplementary tables. Genes are given as human symbols even where the study used another organism, and not in the table's order.

Column: NIHMS1795992-supplement-3.xlsx-SKmel147_ATAC-RNAseq_assoc-symbol
Caption: ARID2, and 24% at BAF-PBAF “shared” regions (ARID2- and SS18-bound) (Figures 2A, 2B, and **Table S2**)
Genes (1458): ATP11C BBS9 TANGO6 CALCB SPANXN3 LITAF PDSS1 H3-3A FBXL5 PAX6 ALS2CL LRRC23 ADTRP AVEN PHF11 RACGAP1 S100Z PTBP1 PGD TMBIM4 SHROOM1 HNRNPA0 MTHFD2 SLC39A11 SCNM1 ZNF219 OSBPL6 BCAS3 SCRN1 CKS1B IQGAP3 TTC19 SREBF2 CCDC167 ACACB ERC2 JHY PALLD RHEB SLC25A20 KIAA1549 SLC35F1 HLA-DRA PMAIP1 TRAF4 TRIM9 PSPH TOB2 PAM CERS2 GJA3 THOP1 CCT2 OTULINL CCDC47 OAF MMP24 FOXJ2 PCGF1 PLAAT3 ODC1 PLCE1 RNF220 GALNT18 KLF11 ZYX NQO1 ENSA YBEY ARHGAP31 PIP4P2 CDC20 ATP6V1A ALDH1L2 SSC5D ETFB APP SPOCK1 NTPCR FERMT2 GRIN2B UCHL1 FHL1 NKX6-1 HNRNPA1 CTXN1 PDE8A ZNF701 WNK1 SNRPD3 SESN3 HOXA1 LARP4B INPP5F OAZ1 PLCG2 PRICKLE2 NOM1 COPA HSPB1 KRABD5 TMEM229B MYO1D USF1 UBE2S APLP1 HSBP1 USP3 MID2 EGR2 CPQ NRXN3 FGD6 COL8A1 TMEM62 TMSB10 LGMN ANKRD33B UBASH3B USF3 ARMCX2 OSBPL1A GPI COL1A1 ENPEP GLRX2 JUP NAA25 SOCS5 ZNF512 PXK QSOX1 ERC1 SETD7 BLVRB FEM1C ST6GAL1 CTSV LYPD6 RNF180 CCDC126 SLC2A3 LCMT2 ROPN1 DBI ATP7A SLITRK6 IGIP ARID3B AGBL5 ANKFN1 RCN1 DDR2 SYT1 TOE1 EXOC6B BEND5 ELAVL1 TP53INP2 ANP32B SMARCA1 IFFO2 BBS2 ANGPTL4 MFSD6 SMAP2 RASSF8 HOMER2 SIPA1L3 ZNF682 MILR1 TIE1 TMPPE EML3 FAM107B ARL8A SYTL2 IFT81 COL27A1 ACO1 MAP2K5 ZNF681 OGDH YPEL2 PCDHAC2 EP400 VLDLR GPC6 UBAP2 EGR1 BEND3 CEMIP2 DGKG TANC1 GOLGA7B GTF3C5 C1RL ETHE1 MTFR1L TTC23 COL13A1 MFSD2A TNFRSF11B CACYBP H4C8 GPR19 CALR DOCK1 PCED1B PRDX6 GABARAPL2 ZNF227 FGF13 RARB AGTPBP1 MEX3B ARNT2 ASTN1 PRKACB PTK7 HIPK3 SEMA7A HEG1 APBB2 TGFBR2 TRDMT1 MAPKAPK5 SNAP25 RYR2 PCDHB10 SCN5A PGRMC1 FMR1 NIBAN2 ELMOD1 YWHAG USP6NL ASNS MORN4 KIF5C CD46 FOXA1 ANKRD11 RAB38 NKIRAS2 CPEB3 NXPH4 LRRC28 AACS DMXL2 SEPHS1 HLF LIPA NPY1R SPR NR5A2 CDYL2 THOC5 GFUS YTHDF1 TMEM59 LIN9 APBA1 CYFIP2 KLHL13 MT1M HYKK NBPF12 RAN ARHGAP26 METTL1 SYNJ1 PIEZO2 CYRIA FOS STAMBP ST8SIA2 CHTOP EFNB1 BEX2 HDAC1 PLCB1 CARF GPRIN1 HIPK2 KCNG1 SLC22A23 S100A10 RORB SPRY4 TMEM201 SLC2A12 PCBP2 MFNG VRK1 HECA VPS13D SERPINB6 RCBTB1 WDR41 LRRFIP1 NOC4L BTN3A3 DNAAF5 ANGPTL2 HAPLN3 MAP3K7CL MXI1 CUL4B KHDRBS3 MATN2 ZNF26 FLNA ZNF813 JADE2 IL10RB GTF2H3 ADAMTS9 KRT14 SOCS7 HNRNPAB ACADSB ORC1 SFPQ CT45A5 PPFIA3 ORAI3 ARRDC4 PAPPA2 KLF12 C1R RPS6KL1 YWHAZ BICRAL SCARF2 CD33 ADCY1 FAM8A1 AKR1C2 IGFBP4 MTRF1 XPOT NDRG3 EYA1 MIEN1 BATF2 FASN G0S2 HBP1 ADORA1 IRX3 BAZ2B HNRNPDL CENPF TUBA1C WBP1L SLC8A1 ACTA2 FADS2 FBXO16 CDK5R2 TP53BP2 ZHX2 GALNT11 CMTM7 TRIM36 POU3F2 NVL ZNF660 MYO7B FUT2 FMNL2 CDH4 SYP BLK GTF2I GDAP1 CTSS HOXA5 SH3BP2 RANBP1 IGFBP1 BICD1 MRPL9 NDUFA1 IPO9 SLC9A7 ZMYND11 HLA-DQA1 UHRF1 SLCO5A1 TSC22D1 RASAL2 GPR156 ANXA4 ELOVL6 ARHGAP30 TMEM63B PGAP4 CRACD POLQ EXOSC9 STRIP2 ZNF300 CCND3 FLG CAPN2 TRIM69 OTUB2 PTMA RNF207 AGPAT2 COMMD6 ORC6 PLXNA2 CDH6 RIMKLB CAMSAP1 MAP3K9 MEX3A RUSC1 AFAP1L1 THOC6 RTN1 PRKCH ARID2 KDM1B ITGA4 PCBP1 MAML2 KIAA1191 LPIN2 HINT1 DOCK11 DNAJC14 PTK2 HSPA1B KLF2 PROS1 KLF13 FGF12 TRIM22 SSX2IP HACD1 SLC12A8 BID ZNF629 GPRASP2 FBN2 PKD1L2 COL5A2 TRAP1 TENT4A TAFA2 MGAT5 RTL9 ZNF439 ENOX1 MID1IP1 GPR161 CD59 INO80C CLSTN2 UAP1 PTPDC1 SLC38A2 SESN1 PSAT1 MPPE1 LGALS8 CMTM4 ADAM17 ACLY RNF41 ACTR6 RUNX3 SOBP S100A11 JPH1 TPM4 ADSS2 ADPRH PLPPR4 TIMMDC1 RHBDF2 PYGO2 PIP5K1A CASP7 HSD17B4 SHC4 PTPRN IDI1 PRPF3 SOX5 PAX9 MT1A ZNF829 C17orf58 TOB1 PDK2 AGTR1 PTPRJ GRIN2A POC1B SIPA1L2 MLLT11 KLF4 ALDH1A3 CEP15 VAMP5 INAVA EIF4ENIF1 CENPB TPD52L2 FBXO32 NREP ZNF695 KYNU YBX1 UCHL5 LYRM1 SP110 ASPM TGFBR3 SGPL1 DBNDD1 PHACTR4 ALPK3 BSN KDM1A VAX1 XBP1 SLC44A2 ZNF738 RPRD2 IL17D ITSN2 LOC102724197 SLC2A11 BTN3A1 DDX24 PRDM6 FHL2 SEMA3C TRIB3 KIF14 EPHB1 OLFM2 TLCD3A MAPRE3 SCLY NOVA1 KMT5A MINAR1 UBTD1 ATF6B MCM10 SYNE1 APOBEC3B SLC37A1 ZFYVE28 SV2A ZNF844 NXPE3 HLX BIN1 FKBP5 PEAK1 PTPRZ1 UCK2 CCPG1 IMPDH1 SLC41A1 HLA-DMB NKAP ZMYM2 CD55 TRAF5 UBE2T NUDT11 HOXA3 GABARAPL1 CPSF6 ACTRT3 GYPC POMGNT2 RETREG1 TCOF1 RIPK2 SERBP1 IFT20 SYDE2 SPDL1 FAM120B ST3GAL4 MTIF3 GPHRB SLC7A11 GPHRA MEF2C SEMA3D PIP5KL1 EMC3 FOXO1 MYO18A PEX11A DHRS12 YEATS2 ZNF281 STEAP3 CSRP1 RALGPS2 IRF2 TTYH2 ADRB2 SIX1 DRD2 FOXP4 ATP11A TNC PRSS21 NUDT19 PTEN RCAN1 FOXRED2 GPT2 ERP29 ZNF577 CLMN RAB35 C6orf89 PABPC4 TTN LRP8 MELK NDRG4 RRAGD MSL1 C3orf70 LRIG1 LPCAT2 VPS29 ESS2 LOX GLUL TUBA1B ARHGEF2 RBMX AMIGO1 DCHS1 UROD COL4A1 LIMD2 HOXB7 CDC45 SP140L SLC30A4 ING4 MYO5A NRG2 MED15 DHCR24 TBKBP1 S100A16 DYSF PTPRH SPECC1 DUSP7 RBM8A CEP70 YTHDF2 TSLP GALC FBRSL1 ZNF716 METTL13 PLEKHO1 SIAH2 TANC2 ZFPM2 PCDH1 AKR1B1 NEFL CD274 PBX2 GAREM2 HLA-DPB1 SLC38A1 FZD4 FUCA1 NICN1 RNPEP APOBEC3A ITGB8 TBC1D16 MKX SOX9 ARHGEF26 DAAM1 MAFF ERVMER34-1 EDA NMNAT2 ZNF525 AR ANKLE2 HNRNPU TPCN1 UBAC2 NUF2 STX8 NFX1 PDE10A SCG2 CALD1 MEIS3 KIAA0930 MYO5C CYBRD1 ZHX1 LAMA4 MMAB CCDC89 SLC43A3 DGKE CTPS1 HOPX ZCCHC18 KBTBD8 PROSER2 RAPGEF5 GPER1 POGK NHLH2 ACVR1C SLC25A4 SCN9A CDK4 ZNF48 PRKAA2 TCF3 LPAR6 DDR1 PRAF2 PPDPF SLC25A29 MGLL DIXDC1 ECPAS ZBTB46 PKIB CDKN1A ZBED11 DNAJC3 ECM1 EVI2B B4GALT3 DLG1 PPFIBP1 MRPL24 DEPTOR TOX3 FBLIM1 ERN1 CITED4 PPP1R15B CHRDL1 SMIM10 FOXP1 MED22 ATP1A3 CA12 SIDT2 SAV1 UBAP2L STAT5A ANKZF1 GOT2 DAB2 TLR2 RNF39 SUV39H2 PTPRB LMO4 PGAM5 ACTG1 MARS2 RHEBL1 DAZAP1 FOXK2 TMSB15A TMPO PLK1 PDZD2 LASP1 TNFRSF9 PCDHA9 ARHGDIB CD109 DLX1 PTPRU VIPAS39 DPCD STIL TCHP PHGDH RAB3IL1 FOXG1 GULP1 MMD TMEM50B FLG2 RASSF3 CACNG7 PARP1 FAT3 RGS16 SPECC1L TRAF3IP2 ANAPC7 CNTN1 GTPBP1 TTC28 MOAP1 B3GALNT1 ARHGEF17 NR3C1 GLT8D1 HFE B3GALNT2 MAPT ADAMTS14 RIMS2 CASP2 ZNF367 DUSP12 TCF19 NSD2 NFIA RBBP5 PPTC7 ELMOD3 NFAT5 GRIK2 ITGB5 RAB5IF ITPR2 POLR3B AKAP8L GATAD2A JDP2 CEP170 PRCC TAGLN2 ATOSA ATP5F1B UMAD1 MARVELD1 FLRT3 CERS4 RFC5 NFE2L3 ADGRL2 BBS12 USP1 LCA5 TDRKH ISM1 MFSD12 NASP SUSD5 PSD3 HDHD5 ZNF706 GABRQ TWSG1 EBP PDK3 PFKP TUFT1 SEC24C PCYT1B GPRC5A ZNF493 CSRNP1 SMARCD1 ZNF492 SPNS2 TOP3B NUP210 DUSP16 TMEM268 STXBP6 MINDY2 KLHL23 BAG1 BTN3A2 PCDHB2 PAK3 IRF2BPL SNTB1 TPM3 NAAA SPMIP4 TNFRSF10C ZNF462 GRAMD1A ETV3 MEIS2 LTBP4 NCAPG ADGRL3 AGK UBALD2 PGPEP1 CFAP45 TMEM131 USP43 NTNG1 PITRM1 SLC6A9 PHACTR1 VPS13B GABRB2 KIRREL3 PCK2 GOLM1 TRIM13 MAP3K3 ARPC5 ADAM15 PLA2G4C OAZ2 H2AZ1 RFTN1 MYC CYB561 CLASP1 KIAA0513 LRCH3 CDC25A MCL1 DIPK2A IGF2R TRIM11 SEC23IP CEBPG OSBPL8 CKAP4 SF3B4 GPR85 DDB2 RAB3IP HIBADH CDR2L DDX5 MAP3K15 IFITM3 ZNF98 FHDC1 POLR1E PA2G4 MYO1E PLTP SLCO4A1 PML LPCAT3 ZDHHC6 BBC3 ZNF648 RAC2 CGNL1 MATCAP2 KLHL26 TRPC1 LONP1 NBPF9 MAPK14 TDRD3 SLC1A4 SOX11 ARHGAP22 SNRPB TMEM145 NUDT10 CYP1A1 MTX1 PTGR1 TFAP2A PISD ZNF229 CEP41 MBP EIF3D EPHA5 MMP16 SIGMAR1 ID1 NFASC C1orf226 TTC12 DENND4B ADGRE1 TNFSF9 CAND2 CUTA GABPA SRD5A1 MMP2 GPC4 C14orf132 BTN2A2 EZR MYO1B RABIF RAB15 ZNF558 C1QTNF1 ADGRB2 HLA-DRB5 SET PNRC1 KRT80 KLRG1 RPS6KA2 STOX2 SRGAP1 PHF21A NUP214 PHF20L1 KCNJ8 TRPV4 FECH IPO5 RTL10 PRXL2B XTBD1 ANP32E IFI6 CCDC88C SHMT2 PIANP ANKMY2 STX2 CPEB1 CHST6 ZNF93 ADAM19 SDF2 WWTR1 LPAR3 ZDHHC15 KDM7A EFNB2 SLC6A6 ZCCHC8 BICD2 CYP27C1 FAM171A1 SDC3 GUCD1 ZSCAN31 TUBB4B JPT1 SLC44A5 ADARB1 DNASE2 ADSL ARF1 MSTO1 POPDC3 LRP6 KIAA1549L TRAPPC9 CDK2 RGS2 RMDN2 HPDL AGO4 NET1 ERAP2 TST NUCKS1 PPFIA2 CAPG SLFN13 PXYLP1 LARP1 DECR1 SMAD3 RAB9B VPS72 TRIM62 ATF3 CHST11 CLN5 DTL KANSL2 EFEMP1 GBP1 CD81 ARMH4 SVIP FYB1 S1PR2 HJURP LRATD2 VIM IL1A RBPMS2 ZNF346 CAPN5 NETO2 ADIPOR1 BRI3BP CCDC122 RPF1 MAGEA1 SCPEP1 ZNF652 CBX2 WNT5A CCDC181 C2orf81 HLA-E PCNX1 CELF1 BMAL1 STK39 SPIRE2 AASS HIVEP3 CHML PIEZO1 CCDC40 NUDT12 CCN4 PPARA STK33 MGST1 COPS5 SOX4 RTN2 DLGAP4 SLC43A1 NHERF1 SLC25A3 SLC39A9 ATP6V0A2 ZNF726 HMGB3 GPSM3 GPR158 ERRFI1 SRGAP3 PCDHB3 TBXA2R RBM17 CCDC59 MDC1 AKNA ZNF100 FDFT1 HAUS6 PDSS2 PCDH19 TNFRSF25 HSPA14 SMARCA2 SLFN11 GXYLT2 FGFBP3 DHRS3 KIF21A PFKFB2 NOTCH4 PAWR PTPN9 TGFA ZWINT SPTAN1 SRSF11 USP47 SAGE1 HES1 MANF COPS7A FDPS HOXA4 PSG5 POLH FSTL1 NUP107 GAS1 TET2 GNL1 EXT1 AHR SMAGP GPM6B CLMP CBS TEKTIP1 TRPC3 CHP1 SYT11 APOL6 UBL3 TRIP13 KLF6 MSI2 USP5 TSPAN9 HSPA1A CCDC112 FCHSD1 C2CD2 SLC4A4 DAAM2 MAPKAPK2 MPZL1 ZNF473 SMAD2 ATP6V0A4 GOLGA5 MANSC1 ZNF841 DAXX HAS3 LONRF1 ERCC6 HS6ST1 UNG CPNE2 CHODL SLC25A53 HSPA1L THOC3 TOMM34 KNTC1 RGMB C10orf88 PDE8B SHFL ARRB1 RNF125 ZNF503 DIAPH3 GIPR RGS9 LSS PUS7L LACC1 IGFBP7 SNAPIN ILF2 DCAKD FUS CAMK2N1 DYM FCRLA DCP1B ARHGAP6 CT45A3 TIMELESS NPR2 HPS4 MEX3D LNPEP ADAR SIMC1 FBXO36 STON1 POGLUT1 ANKRD1 NT5E SPRY2 CNKSR2 TOX2 ZNF607 PTCHD4 FRZB CAT ABRACL REV3L WARS1 NFATC2 CNRIP1 ARL10 TRABD2A PARD6G YWHAH FAM89A ENDOD1 SOX13 RIMKLA CLN8 LYPD1 C12orf57 SLC66A3 TERT RNF126 UACA KDM2B LSM11 KTI12 DISP1 TTC7B NEMP1 HAX1 BHLHE41 PPP1R12A UBE2N HADH UBFD1 BEX4 THBS1 CLK2 EHHADH NIPAL4 C12orf75 KLF16 ZMYND19 TMEM200C DDO CNTNAP1 CPVL HLA-DPA1 LTAP1 RBM20 ZSCAN16 CMTM6 RAP1B TRPM4 SFMBT2 KCND1 ZMYM5 FBXL2 GALNT6 ANXA6 ARC TMEM165 USP36 APH1A C1orf216 IFIT2 ZFP90 ADAMTS12 C1S TPPP TTC3 ASAP3 ZNF836 HIKESHI LUZP2 SYNC RBM25 IL1RAP VASH2 FST BTBD6 KLHL36 MBOAT7 FAM168A FJX1 RPLP0 XPC TMEM67 MRPS2 NOTCH1 GFOD1 SGK1 GNG2 ADA HDGF IL18R1 PPM1N HMOX1 LIMK2 DACT1 PPIB ANXA3 FABP6 NUP188 SPRY3 PLGRKT CHAC1 SPINDOC ADORA2B MT1F CORO2B MAN1A2 PFKFB3 HLA-DMA TMEM127 ZNF496 SAMD5 DYRK2 F12 MAGOH CREBZF OSTF1 ZNF710 S1PR3 GNB1 WLS PTPRE INSR HBEGF PGCKA1 SKAP2 NCALD CEBPB RNF152 MBNL2 NRROS SYNGR1 ACVR1 SCARB1 HLA-F SASH1 PLAT AXL CIT IFI16 ZNF404 SNTA1 SAMHD1 RIPK4 ATP1B3 EPB41L4A IGFBP3 CA11 SRA1 IVNS1ABP POGZ PLA2G12A NLRP3 CLSTN3 PRXL2A FN3K HTR7 NEDD9 ETV6 PRCP ZNF257 MCOLN3 CDKN2B LHX9 FAR2 MYH10 RNF150 ARPC5L EMILIN1 DAP3 PRAME PTCHD1 ATF4
